Paper: PMC6558796
Gene lists read by software from the paper's tables and supplementary files (Rummagene). Names were converted to human gene symbols, whatever the organism studied; row order is not kept.

Column: 12885_2019_5723_MOESM5_ESM.xlsx-SKOV3-Gene
Caption: 1 gives the number of differentially expressed genes in circANKRD12 knockdown samples (Additional file **5**)  Supplementary file S1. List of genes differentially expressed in circANKRD12 silenced cells compared to control in different cell lines. (XLSX 160 kb)
Genes (30): ADAM10 AK4 CBX5 CCND1 DCAF10 DGKH F3 FAM167A FIGN HDAC2 HMGA2 IL6ST ITGB8 KLF6 KLF7 LCLAT1 LITAF MFAP3L MIEN1 MTDH NAA15 NIN OTUD4 PURA SSH2 STAU1 TMOD3 TXNIP UGCG ZSWIM6

Column: 12885_2019_5723_MOESM5_ESM.xlsx-OVCAR3-Gene
Genes (145): ACE2 ACO1 ACVR2B ADAR ADGRF1 AK4 ANXA10 APOL1 APOL2 APOL6 ARSJ ASPM BCL9 BST2 CBX5 CCND1 CDCA8 CDK11B CENPE CERK CIT CKAP2L CMPK2 DDX60 DDX60L DEPDC1 DHX58 DTX3L E2F7 E2F8 EFR3A EIF2AK2 ENPP5 EPSTI1 GBP1 GBP3 GINS2 GOLGA7 GXYLT1 HELZ2 HERC5 HERC6 IFI44 IFI44L IFI6 IFIH1 IFIT1 IFIT2 IFIT3 IFIT5 IFITM1 IFITM3 IL6 IRF9 ISG15 ITGB8 KIF15 KIF20A KIF20B LAMA3 LAMP3 LAP3 LCLAT1 LMO2 LYPLA1 MKI67 MX2 NCAPG2 NCAPH NCOA7 NFIB NIN NLRC5 NPIPB11 NUSAP1 OAS1 OAS2 OAS3 OASL OPTN PAK3 PARP12 PARP14 PARP9 PCGF5 PCNA PDCD4 PDZD2 PDZD8 PLEKHA4 PLSCR1 PMAIP1 PML PNPT1 POM121 RALGPS2 RBM25 RBM3 RBPMS2 RIGI RNF213 RSAD2 SAMD9 SAMD9L SAMHD1 SHFL SKA2 SKP2 SLC6A6 SLFN12 SLFN5 SMC4 SP100 SP110 SPATS2L SSB SSH2 STARD13 STAT1 STAT2 STAT3 STAU1 TDRD7 TENT5A TFAM THEMIS2 TLR3 TRANK1 TRIM14 TRIM21 TRIM22 TRIM25 TRIM38 TRIM5 TTC39B TULP3 UBE2D1 VLDLR VPS37A XAF1 ZC3HAV1 ZCCHC2 ZNF107 ZNF92 ZNFX1

Column: 12885_2019_5723_MOESM5_ESM.xlsx-MDA-MB-231-Gene
Genes (407): ABCA1 ABL2 ACSS2 ACVR2B ADAM10 ADAMTS16 ADAMTS9 ADAR ADGRF1 AHNAK2 AIM2 AK4 ALDH3A2 AMPD3 ANKFY1 ANKRD1 ANOS1 ANXA1 ARFGAP3 ARHGAP26 ARL13B ARSJ ATF3 ATL2 ATL3 ATP6V1D ATP8A1 ATPSCKMT AURKA B2M B3GNT5 BAZ1A BCL9 BIRC3 BMP4 BST2 BTF3L4 C2orf69 C4orf46 CARNMT1 CASP2 CASP7 CBX5 CCDC90B CCN1 CCNA2 CCNB1 CCND1 CCNG2 CD274 CDK19 CDKN1A CDON CEP55 CERK CIT CKS2 CLIC4 CMPK2 CMTR1 COA6 CORO2B CRYZ CX3CL1 CXCL1 CXCL10 CXCL11 CXCL8 CYP1B1 DCBLD2 DDX60 DDX60L DENND6A DKK1 DNAJB14 DPY19L1 DSP DSTN DTX3L DUSP10 DUSP6 EDN1 EFHD2 EFNA5 EGR1 EHD1 EHD4 EIF2AK2 EIF4EBP2 ELL2 ENDOD1 EPHA4 EPSTI1 ERLIN1 ERRFI1 ETS1 ETV1 F3 FADS1 FAM120A FBXO32 FDFT1 FERMT1 FJX1 FKTN FLRT2 FRMD6 FST GBP1 GBP3 GBP4 GCH1 GCNT1 GCNT2 GFPT2 GGH GNAO1 GNB4 GPC6 GPD2 GPR180 GSR GTPBP2 H2AZ2 HDAC9 HELZ2 HERC5 HERC6 HIPK2 HIPK3 HIVEP1 HIVEP2 HMGA2 HMGCR HOXB9 HSD17B11 ICAM1 IDH1 IDI1 IFI16 IFI44 IFI44L IFI6 IFIH1 IFIT1 IFIT2 IFIT3 IFIT5 IFITM3 IL15RA IL1A IL6 IL7R IRAK2 IRF2 ISG15 ISG20 ITGA5 ITGB8 JADE1 KCTD12 KIAA1191 KIF20A KLF4 KLHL2 KRT7 LAMB3 LAMC2 LAP3 LATS1 LCLAT1 LGALS12 LGALS3BP LGALS9 LIN7C LIX1L LMBRD2 LMO7 LONP2 LRP11 LRP5 LYPLA1 MAN1A2 MAPKAPK2 MAX MCL1 MDM2 MEGF9 MGA MINDY2 MLEC MMS22L MOB1A MSANTD3 MSMO1 MTCL2 MX1 MX2 MXD1 MYC MYD88 N4BP1 NAA15 NAV3 NBN NCOA7 NDC1 NFKBIA NFKBIZ NIPA1 NMI NNT NOCT NOL4L NQO1 NREP NUDT15 NUDT21 NUDT3 OAS1 OAS2 OAS3 OASL OCRL OSTM1 PABPC4 PANK3 PANX1 PARP12 PARP14 PARP9 PARVA PAWR PCSK9 PCYOX1 PDCD10 PDE7B PDZD8 PGM2L1 PGRMC1 PHF11 PLAU PLAUR PLEKHA2 PLEKHA3 PLEKHA4 PLK2 PLSCR1 PMAIP1 PMEPA1 PML PNMA2 PNPT1 PODXL POU2F2 PPP1CB PPP1CC PPP1R15A PPP1R9A PRR11 PTBP3 PTGS2 PTK2 PTK2B PTPN11 PTPRJ PTX3 QSER1 RAB1A RAB6A RAD1 RAD21 RALGPS2 RASAL2 RCAN1 REL RHOBTB3 RIGI RIMOC1 RNF11 RNF144A RNF213 RNF38 RNF6 ROBO4 ROR1 RP2 RPL12 RPRD1A RSAD2 RTN3 SAA1 SAA2 SACM1L SAMD4A SAMD9 SAMD9L SAMHD1 SC5D SCAI SCD SDC2 SDC4 SDHC SECISBP2L SERPINE1 SETD5 SFT2D2 SGMS2 SHFL SHISA5 SKA2 SKP2 SLC15A3 SLC25A28 SLC2A3 SLC30A6 SLC35B4 SLC38A4 SLC39A9 SLC40A1 SLC6A6 SLC9A6 SLCO4C1 SLFN5 SMAD3 SNTB2 SORT1 SP100 SP110 SPATS2L SPRED1 SRP9 SSB SSH2 STARD4 STAT1 STAT2 STAU1 STC1 STK17A STMP1 STRADB SYNJ2BP SYNPO TASOR TDRD7 TENT5A TENT5C TFAM TGFBR3 THEMIS2 TLR3 TM7SF3 TMBIM6 TMED10 TMED2 TMEM132A TMEM181 TMEM43 TMEM97 TMOD2 TMOD3 TMPO TNFAIP3 TNFSF10 TNFSF15 TNIP1 TNPO1 TNRC6B TPD52 TRAF1 TRANK1 TRIM14 TRIM21 TRIM22 TRIM25 TRIM38 TRIM5 TRIO TULP3 UBE2L6 UBE2V2 UBXN2B UCK2 UFM1 UGCG VEGFA VEGFC VMA21 WARS1 WSB2 WWC1 XAF1 XPR1 ZBTB44 ZC3H12A ZC3HAV1 ZCCHC2 ZFP36L1 ZKSCAN3 ZMIZ2 ZNF138 ZNF680 ZNF714 ZNF737 ZNFX1

Column: 12885_2019_5723_MOESM5_ESM.xlsx-NCI-H226-Gene
Genes (155): ACO1 ADAR ADGRF1 APOBEC3G APOL1 APOL3 APOL6 ARSJ ATP10A ATXN7L1 BAZ1A BEST3 BLZF1 C21orf91 C3AR1 CASP1 CCDC194 CCL2 CD274 CD34 CEACAM1 CFH CFLAR CMPK2 CXCL10 CYP2J2 DAPP1 DCLRE1C DCUN1D3 DDX60 DDX60L DTX3L EFHD2 EIF2AK2 ENOPH1 EPSTI1 ERAP2 FGF1 GBP1 GBP3 GBP4 GBP5 GIMAP2 GPR180 HDAC9 HDX HELZ2 HERC5 HERC6 HLA-B IFI16 IFI44 IFI44L IFI6 IFIH1 IFIT1 IFIT2 IFIT3 IFIT5 IL6 INHBA IRF1 IRF2 LAMP3 LAP3 LCLAT1 LMO2 LUZP1 MAP4K3 MASTL MLKL MTMR11 MX1 MX2 MYD88 N4BP1 NBN NCOA7 NKX3-1 NLRC5 NMI NT5C3A NT5E NUB1 OAS1 OAS2 OAS3 OASL OSTM1 PANX1 PARP14 PARP8 PARP9 PCGF5 PDGFRL PDZD2 PHACTR4 PHF11 PI4K2B PLCB4 PLEKHA4 PLK2 PLSCR1 PMAIP1 PML PNPT1 PXK RAB1A RASGRP3 RBMS2 RIGI RPS15A RSAD2 RTP4 SAA2 SAMD9 SAMD9L SAMHD1 SECTM1 SGK1 SHFL SLC1A3 SLC9A6 SLFN12 SLFN5 SMTNL1 SP100 SP110 SPATS2L SSH2 STARD5 STAT1 STAT2 STX11 TDRD7 TENT5A THEMIS2 TLDC2 TLR3 TNFSF10 TNFSF13B TRANK1 TRIM14 TRIM21 TRIM22 TRIM25 TRIM38 TRIM5 TTC39B TULP3 UBE2L6 USP18 XAF1 ZCCHC2 ZNFX1
